Paper: PMC6900182
Source: Rummagene, which extracts columns of genes from supplementary tables. Genes are given as human symbols even where the study used another organism, and not in the table's order.

Column: PATH-247-357-s017.xlsx-LFC_LCM_1_LFC_KO_1_5-Table_S8_Comparative_transcriptomic_analysis_differentially_regulated_genes
Caption: genes as regulated in common in both approaches (Figure 3E and supplementary material, Table **S8**)  Table S8. Comparative transcriptomic analysis: differentially regulated genes  Click here for additional data file
Genes (59): AP3B1 BLTP3A C1R CBLB CD109 CEP43 CFAP70 CLTCL1 COL13A1 CUL1 DCP1B EML2 FOS GAK GLCCI1 H2AC19 HBA2 IL23A LYRM9 MAP3K5 MPHOSPH8 MR1 MYLK2 NICN1 NR4A1 NR4A2 NR4A3 PI4KB PLEKHA4 PNMA8A RAVER2 RGS19 RIBC1 RPS6KA1 S100P SERPINA3 SFN SGSH SHC4 SMIM19 SNAI2 SPACA9 ST7L SVIL TAPT1 TECPR2 TGFBR3 THSD4 TMEM116 TNFRSF25 TTC21A TUB TXNRD1 UCN ZDHHC14 ZNF385D ZNF415 ZNF609 ZNF658

Column: PATH-247-357-s016.xlsx-Top_10_pathways_AS1_knock-down-Table_S7_PAXIP1-AS1_knockdown_list_of_genes_from_the_top_regulated_pathways
Caption: genes involved in these pathways are shown in Figure 3D and supplementary material, Table **S7**  Table S7. PAXIP1‐AS1 knock‐down: list of genes from top regulated pathways  Click here for additional data file
Genes (88): ABLIM3 AGL AGRN AMY1C ANK1 AP1G2 AP1S2 AP3B1 ARHGAP35 ARSA ATP6V0B BUD31 C5 CDC5L COL4A2 CTNNBL1 CTSO CUL1 DNAJB12 EDEM1 EIF2AK3 FGFR1 FRS2 FZD4 G6PC3 GAA GBA1 GLA GNAI3 GPI GYS1 H2AC7 H2AC8 H2BC11 H2BC12 H2BC13 H2BC17 H2BC3 H2BC9 HSPA1A HSPA1B HSPG2 ITGA3 ITGA6 ITGB1 ITGB7 ITPR3 LAMA1 LAMA3 MAP3K5 NTNG2 PAK1 PAK2 PELO PGM1 PGM2L1 PIK3R2 PLCG1 POMP PRPF40A PRPF6 PSMA3 PSMB2 PSMB7 PSMC6 PSMD11 PSMD12 PSMD13 PSMD14 PSMD3 PXN PYGL RAC2 RPS6KB1 RRAS SAR1A SEMA3B SEMA3D SEMA5A SF3B1 SGSH SHC4 SLU7 SNRPA1 TIAM1 UBE4B UFD1 UGP2

Column: PATH-247-357-s015.xlsx-Regulated_genes_AS1_knock-down-Table_S6_PAXIP1-AS1_knockdown_differentially_regulated_genes
Caption: was observed, as highlighted by the volcano plot (Figure 3A and supplementary material, Table **S6**)  Table S6. PAXIP1‐AS1 knock‐down: differentially regulated genes  Click here for additional data file
Genes (1277): A2M ABAT ABCA3 ABCA6 ABCA7 ABCA8 ABCB8 ABCC1 ABCC2 ABCC3 ABHD1 ABHD2 ABHD3 ABLIM3 ABR ACACB ACAD11 ACAT2 ACO1 ACOT11 ACSF2 ACY1 ACYP1 ACYP2 ADAM8 ADAMTS10 ADAMTS13 ADAMTS4 ADAP2 ADD3 ADGRG6 ADGRV1 ADK ADNP2 ADORA2B ADPRH ADSS1 AFAP1L1 AFP AGBL2 AGO3 AGRN AGT AGTRAP AHDC1 AIFM2 AIG1 AIRIM AKAP8L AKR1A1 ALCAM ALDH16A1 ALDH3B1 ALDH7A1 ALG8 ALOX15B AMBRA1 AMY1C ANGPTL4 ANK1 ANKAR ANKEF1 ANKRD10 ANKRD23 ANPEP AP1S2 AP1S3 AP3B1 ARC AREG ARFGEF1 ARFGEF2 ARFIP1 ARHGAP1 ARHGAP27 ARHGAP31 ARHGAP35 ARID5B ARL5B ARL6IP1 ARL9 ARMC2 ARMCX1 ARMH3 ARNT2 ARPC1B ARSD ART4 ASB10 ASB6 ASH1L ASIC1 ATAD2 ATF6 ATG10 ATG16L2 ATM ATP10A ATP11A ATP13A3 ATP2B4 ATP6V1E2 ATP9B ATR ATRX AURKA AVL9 AXL B3GALT2 B4GALNT1 BABAM2 BACE2 BAG1 BAIAP2L1 BAIAP2L2 BBIP1 BBS9 BCAS4 BCDIN3D BCHE BCKDHA BCKDK BCL2L11 BICRAL BID BIRC3 BIVM BKGD BLOC1S5 BLTP1 BLTP3A BMERB1 BMP6 BMPER BMPR2 BOD1L1 BRD3OS BRF2 BRMS1L BRPF3 BTBD9 BTN2A1 C10orf143 C12orf60 C17orf107 C1QTNF6 C1RL C1orf50 C2orf92 C4orf46 C5 CA11 CACNG6 CACNG7 CAMK1D CAMLG CAND2 CAPN3 CARD6 CASP2 CATSPERZ CAVIN4 CBLB CBR4 CCDC122 CCDC125 CCDC136 CCDC146 CCDC191 CCDC57 CCDC74B CCDC8 CCDC88B CCDC90B CCL26 CCNE2 CCNK CCNT1 CCSAP CD109 CD14 CD82 CDA CDADC1 CDC14B CDC42EP2 CDC5L CDC7 CDCA2 CDCP1 CDIP1 CDK19 CDK2 CDK5R1 CDK8 CDKL3 CDKN2AIP CDKN2C CDNF CDR2 CDT1 CDYL2 CENPU CEP41 CEP43 CEP78 CES2 CFAP300 CFAP68 CFAP70 CFB CFD CFH CHCHD10 CHD5 CHST1 CHST11 CHST12 CHST15 CHST7 CIART CLSTN3 CMC1 CMKLR1 CMSS1 CNNM3 CNOT10 COA3 COL13A1 COL4A2 COL5A1 COMMD1 COPS6 COPZ2 COQ5 COX19 COXFA4L3 CPLANE2 CPNE3 CPPED1 CPT1C CRADD CREBRF CREBZF CRY2 CRYBG3 CRYL1 CSNK2A1 CSNK2A2 CSPP1 CSRP2 CSTF3 CSTPP1 CTAG1A CTAG2 CTDSPL CTF1 CTH CTHRC1 CTNNBIP1 CTSO CUEDC1 CUEDC2 CUL1 CUZD1 CYB5D2 DAAM2 DBF4 DBR1 DCAF16 DCAF4 DCBLD2 DCDC2C DCK DCLK1 DCLRE1B DCP1B DCTN5 DCUN1D2 DDX60L DEDD2 DEMA1 DENND2C DENND2D DENND4C DENND5B DET1 DGCR2 DGKA DGLUCY DHCR7 DHDH DHRS11 DHRS3 DHRS9 DHRSX DHTKD1 DIPK1B DIS3L DISC1 DISP2 DLAT DMAC2L DMBT1 DMKN DNAAF4 DNAH12 DNAI3 DNAI4 DNAJA1 DNAJC12 DNAJC16 DNAJC7 DNHD1 DNM2 DNMT3B DOCK1 DOCK6 DONSON DPCD DPP4 DPP8 DRC11 DRC4 DRC8 DRC9 DSN1 DSTYK DTWD1 DYNC2H1 DYNC2I1 DYNLT2B DZIP1L E2F5 E2F6 EAF1 EARS2 EBF3 EDEM1 EEF1AKMT2 EEF2K EEF2KMT EFCAB7 EHBP1 EHMT1 EIF2AK3 EIF2B3 EIF4G3 EIF5 EIPR1 ELAC1 ELL3 ELOVL4 ELP4 EML2 ENHO ENTREP1 EPB41L1 EPM2AIP1 ERAP2 ERCC3 ERI3 ERICH2 ERLIN2 ERMARD ERVMER34-1 ESPNL ESRP2 ETFB ETFBKMT EVI5L EVL EXOC1 EXOC6 EYA3 EZH1 F11R F12 FABP3 FAF1 FAM114A1 FAM120C FAM149B1 FAM171B FAM220A FAM228B FAM86B2 FAM91A1 FBH1 FBXL20 FBXL7 FBXO17 FBXO2 FBXO3 FBXO36 FBXO42 FCGBP FCHO1 FCRLB FDFT1 FERMT1 FGF18 FGFR1 FGGY FNBP1 FNDC3A FNIP2 FOXD4 FOXO1 FREM3 FRS2 FXR2 FZD4 FZD6 GABPA GABPB2 GADD45G GAK GALNT6 GALNT7 GARIN4 GATB GBA1 GCFC2 GCHFR GEMIN8 GET4 GJD3 GLA GLCCI1 GLIS1 GLTP GNAI3 GNB1 GNPDA1 GOLGA6L6 GOLT1B GPATCH11 GPATCH3 GPHN GPM6B GRAMD1C GRB10 GRB14 GRIPAP1 GRK5 GRTP1 GSS GSTZ1 GTF2B GTF2H3 GTF2IRD2 GTF2IRD2B H2AC19 H2AC21 H2AC25 H2AC6 H2AC7 H2AC8 H2AX H2AZ1 H2BC11 H2BC12 H2BC14 H2BC15 H2BC21 H2BC3 H2BC5 HBA2 HBEGF HDAC5 HEATR5A HECA HECTD4 HECW2 HERC4 HEXIM1 HEXIM2 HIBADH HIF1A HINT2 HLCS HMGB2 HMGCL HMGCR HMGCS1 HMGXB3 HNRNPCL1 HOMEZ HOOK2 HOOK3 HSD17B7 HSF2 HSPA1A HSPA1B HSPA2 HSPB3 HSPB8 HSPG2 HSPH1 HTATIP2 IBA57 ICMT IDI1 IFI27L2 IFITM2 IFITM3 IFNAR1 IFRD1 IFT140 IFT43 IFT74 IFT81 IFT88 IGFBP3 IKZF5 IL15 IL1RAP IL1RN IL23A IL24 IL27RA IMMP2L INA INF2 ING1 ING5 INPP5B INPP5F INSIG1 INTU INVS IQCK IRAK3 ITFG2 ITGA3 ITGA6 ITGB3BP ITGB7 ITPR3 IZUMO4 JHY JMJD6 KANK1 KANSL1 KAT6B KATNAL2 KCNIP3 KCNJ8 KCTD7 KDM1A KDSR KHDC1 KHDC4 KIAA1671 KIF20A KIF24 KIF7 KLF11 KLHL11 KLHL21 KLHL27 KLHL29 KLRG1 KRCC1 KRT34 KRT80 KYAT1 LACTB2 LAMA1 LAMA3 LAMTOR3 LAT2 LETM1 LHPP LIAT1 LIN54 LOXL3 LPCAT1 LRIF1 LRRC20 LRRC37A2 LRRC37A3 LRRC56 LRRC58 LRRC66 LSM14B LSMEM1 LSS LTBP1 LYG1 LYRM9 LYST MAFB MAFG MAGEH1 MAGT1 MAMSTR MAP2 MAP3K20 MAP3K5 MAP4K5 MAP9 MARVELD2 MBTPS2 MC1R MCEE MCM2 MCM4 MCM7 MCM9 MCTP2 ME1 MED10 MED13L MED21 MED26 MED31 MED7 MEF2A MEF2B MEGF8 MEIG1 METTL25B METTL27 METTL4 METTL6 MGAT3 MGLL MGST3 MIA3 MILR1 MINPP1 MIPEP MKRN1 MLLT11 MLLT3 MMACHC MMP1 MOSPD1 MPC1 MPHOSPH10 MPHOSPH8 MPI MPP2 MR1 MRGPRF MRPL24 MRPS25 MSH3 MSH5 MSMO1 MSRB2 MST1R MT1E MT1HL1 MT1M MTERF4 MTHFD2 MTLN MTMR10 MVD MVK MVP MXD1 MYBBP1A MYH3 MYLIP MYLK2 MYO1E NAGLU NAGS NAIP NALCN NANOS1 NAV1 NBPF1 NCBP3 NCOR2 NCR3LG1 NDUFAF3 NDUFB6 NDUFS4 NEBL NECAP1 NEK3 NEK9 NET1 NFAT5 NFATC2IP NFIX NGFR NGLY1 NICN1 NIPAL3 NIPSNAP1 NIPSNAP2 NLRX1 NMB NMNAT1 NMRK1 NNAT NOL10 NOL4L NOTCH3 NOVA2 NPEPPS NQO1 NR1H3 NR2C1 NR4A1 NR4A2 NR4A3 NRARP NRCAM NRDC NRK NRP1 NRP2 NSG1 NSMAF NSMCE2 NT5DC1 NT5M NTAQ1 NTNG2 NUBPL NUDT3 NUDT5 NUDT6 NUDT7 NUP107 NUP153 NUP88 NUPR2 NVL NXF1 NXPE3 NYNRIN OAF OAT OCIAD1 ODAD3 ODAD4 OLA1 OMA1 ORAI3 ORC6 OSBPL10 OSCP1 OSER1 OTUD1 P2RX4 P3H4 P4HA1 PAAF1 PACS1 PAFAH1B1 PAFAH2 PAK2 PALLD PALM PANX2 PAPPA PAQR3 PAXBP1 PC PCCB PCDH1 PCNX2 PCSK5 PCYOX1L PDE2A PDE6D PDK2 PDK4 PDRG1 PDSS2 PEG10 PEX10 PGAP4 PGM2L1 PHF3 PI4KB PICK1 PIEZO2 PIGB PIGF PIGH PIGZ PIK3C2B PIK3R2 PIM2 PIP5KL1 PITHD1 PITPNA PITPNM3 PIWIL4 PKD2 PLAT PLCE1 PLD1 PLD6 PLEKHA3 PLEKHA4 PLEKHA5 PLPP1 PNMA8A PNPLA7 PNPLA8 PNPT1 POLH POLR3GL POM121 POP1 PPARA PPARG PPFIBP1 PPIL6 PPL PPM1B PPM1F PPP1R15A PPP2CB PRDM4 PRELID3A PREX1 PRIMPOL PRKAB2 PRKAG1 PRKCA PRKCZ PRKD1 PRKX PRP4K PRPF40A PRPF40B PRPF6 PRRT3 PSCA PSMC3IP PSMD14 PSMD5 PSORS1C1 PSPC1 PSPN PTAR1 PTGFR PTGR1 PTGR2 PTGS2 PTPN4 PTPRM PTPRQ PTTG2 PUM3 PUS10 PXN PYCARD PYGL PYROXD2 QRICH2 R3HCC1L R3HDM1 R3HDM2 RAB2A RAB36 RAB44 RABGAP1L RAC2 RAD51C RAD51D RAD52 RAI14 RALGAPA1 RALY RANBP17 RAPGEF1 RASD1 RB1 RBBP6 RBBP7 RBKS RBM15 RBM5 RBMX2 RECQL RELT REV3L RFK RFWD3 RGS16 RGS19 RHBDF2 RHEB RHEBL1 RIBC1 RIC8B RILPL1 RIMBP3 RIMKLB RIMS1 RINL RIT1 RLIG1 RMC1 RNASEH1 RNF13 RNF141 RNF214 RNF44 RNFT2 RNMT RPAP2 RPGR RPIA RPL7L1 RPP25L RPS6KA2 RPS6KB1 RPTOR RRAGB RRAGC RRAS RRM2B RRP36 RSBN1 RSL24D1 RSPH3 RSPRY1 RSRP1 RTKN2 RTN2 RUFY1 RWDD2B S100A10 S100P S1PR3 SACK1D SACK1E SAPCD1 SARM1 SCARB1 SCD5 SCLT1 SCML1 SDCCAG8 SDE2 SDHAF4 SDSL SEC61A2 SEL1L3 SEMA3B SEMA3D SEMA5A SERTAD2 SF3B1 SFN SFR1 SGCG SGSH SGTB SH2D3A SH3PXD2B SHC4 SIK2 SIRPB1 SIRT1 SIRT3 SLC16A1 SLC17A9 SLC18B1 SLC24A1 SLC25A12 SLC25A23 SLC25A25 SLC25A34 SLC30A6 SLC33A1 SLC35A1 SLC35A3 SLC39A11 SLC39A6 SLC3A2 SLC46A1 SLC5A11 SLC5A12 SLC66A2 SLC67A1 SLC71A2 SLC7A11 SLC7A2 SLC7A7 SLC9A8 SLF2 SLFN11 SLU7 SMARCAL1 SMARCC2 SMIM1 SMIM14 SMIM19 SMPDL3A SNAI1 SNAI2 SNAPC1 SNN SNRNP48 SNRPA1 SNX7 SOHLH2 SORBS2 SPA17 SPANXA1 SPANXB1 SPANXC SPANXN5 SPATA7 SPEF1 SPG11 SPIDR SPINDOC SPINK4 SPIRE1 SPNS2 SPPL2A SPSB2 SPTLC3 SPTY2D1 SQLE SRPX SRPX2 SRR SS18L1 SSX2IP ST3GAL1 ST3GAL3 ST3GAL6 ST6GALNAC1 ST6GALNAC2 STAC3 STAT2 STK11 STK17B STX8 SULT1B1 SUMF2 SUMO3 SUSD1 SUSD3 SVIL SYMPK SYNC SYNE4 SYNGR1 SYS1 SYTL3 TAF12 TAF1A TAF1B TAF3 TAF5 TAMM41 TANGO6 TAPBPL TAPT1 TATDN3 TBC1D12 TBC1D31 TBC1D5 TBX3 TCAIM TCAP TCF25 TDRD7 TEAD1 TECPR2 TEKT2 TENT2 TENT4B TFAM TFCP2 TFDP2 TFPI TG TGFBR3 THADA THAP8 THEM4 THNSL2 THSD4 TIAM1 TIGD2 TIPE3 TJP1 TKFC TLE2 TM4SF1 TM7SF3 TM9SF4 TMCO4 TMED6 TMEM116 TMEM117 TMEM121 TMEM131 TMEM134 TMEM144 TMEM161A TMEM175 TMEM187 TMEM254 TMEM260 TMEM35B TMEM38A TMEM38B TMEM39A TMEM44 TMEM63A TMEM80 TMEM97 TMF1 TMOD4 TMPO TMTC2 TMX2 TNFRSF25 TNFSF9 TNIK TNNT1 TNS4 TOGARAM2 TOM1L2 TOP3A TP53BP2 TPPP TPRN TRADD TRIM11 TRIM23 TRIM4 TRIM46 TRIM59 TRIM63 TRIM66 TRIO TRIOBP TRIQK TRMT10B TRMT1L TRMU TRNT1 TRPT1 TSEN2 TSLIG1 TSPAN10 TSPAN13 TSTD3P TTC12 TTC14 TTC21A TTC21B TTC7A TTF1 TTLL1 TXNL4B TXNRD1 TYW3 UBASH3B UBE2B UBE2H UBE3B UBE4B UCN UCP2 UGGT1 ULK1 UNKL UROS USP31 USP34 USP54 UTP23 UTP25 VAMP1 VAMP5 VAMP8 VANGL1 VCAN VGLL4 VIRMA VPS13B VPS26C VPS52 VSTM2L VTI1A VWCE WASHC5 WDHD1 WDR11 WDR20 WDR26 WDR54 WDR73 WIPF2 WNT5B XRCC1 XRCC4 YAP1 YARS1 ZBED2 ZBED6 ZBTB1 ZBTB41 ZC3H6 ZCCHC9 ZCWPW1 ZDHHC12 ZDHHC14 ZDHHC18 ZER1 ZFAND1 ZFAND3 ZFHX2 ZFP2 ZFP69 ZFP90 ZFTA ZG16B ZGLP1 ZKSCAN7 ZMYM1 ZMYM4 ZMYM5 ZNF10 ZNF133 ZNF136 ZNF184 ZNF185 ZNF227 ZNF239 ZNF263 ZNF266 ZNF267 ZNF318 ZNF322 ZNF345 ZNF346 ZNF385D ZNF394 ZNF395 ZNF419 ZNF425 ZNF432 ZNF460 ZNF468 ZNF469 ZNF550 ZNF572 ZNF577 ZNF581 ZNF609 ZNF658 ZNF684 ZNF688 ZNF695 ZNF726 ZNF75D ZNF776 ZNF837 ZNF839 ZNF844 ZNF862 ZNFX1 ZNRF3 ZSCAN31 ZSWIM7

Column: PATH-247-357-s015.xlsx-Regulated_genes_AS1_knock-down-Unnamed_3
Genes (1245): A2M ABAT ABCA3 ABCA6 ABCA7 ABCA8 ABCB8 ABCC2 ABCC3 ABHD1 ABHD14A-ACY1 ABHD2 ABHD3 ABLIM3 ACACB ACAD11 ACAT2 ACO1 ACOT11 ACSF2 ACYP1 ACYP2 ADAM8 ADAMTS10 ADAMTS13 ADAMTS4 ADAP2 ADD3 ADGRG6 ADGRV1 ADK ADNP2 ADORA2B ADPRH ADSS1 AFAP1L1 AFP AGBL2 AGO3 AGRN AGT AGTRAP AHDC1 AIFM2 AIG1 AIRIM AKAP8L AKR1A1 ALCAM ALDH16A1 ALDH3B1 ALDH7A1 ALG8 ALOX15B AMBRA1 AMY1B ANGPTL4 ANK1 ANKAR ANKRD10 ANKRD23 ANPEP AP1S2 AP1S3 AP3B1 ARC AREG ARFGEF1 ARFGEF2 ARFIP1 ARHGAP1 ARHGAP31 ARHGAP35 ARID5B ARL5B ARL6IP1 ARL9 ARMC2 ARMCX1 ARMH3 ARNT2 ARPC1B ARSD ART4 ASB10 ASB6 ASH1L ASIC1 ATAD2 ATF6 ATG10 ATG16L2 ATM ATP10A ATP11A ATP13A3 ATP2B4 ATP6V1E2 ATP9B ATR ATRX AURKA AVL9 AXL B3GALT2 B4GALNT1 BABAM2 BACE2 BAG1 BAIAP2L1 BAIAP2L2 BBIP1 BBS9 BCAS4 BCDIN3D BCHE BCKDHA BCKDK BCL2L11 BICRAL BID BIRC3 BIVM BKGD BLOC1S5 BLTP1 BLTP3A BMP6 BMPER BMPR2 BOD1L1 BRD3OS BRF2 BRMS1L BRPF3 BTBD9 BTN2A1 C10orf143 C12orf60 C17orf107 C1QTNF6 C1RL C1orf50 C2orf92 C4orf46 C5 CA11 CACNG6 CACNG7 CAMLG CAND2 CAPN3 CARD6 CASP2 CAVIN4 CBLB CBR4 CCDC122 CCDC125 CCDC136 CCDC146 CCDC191 CCDC57 CCDC74B CCDC8 CCDC88B CCDC90B CCL26 CCNE2 CCNK CCNT1 CCSAP CD109 CD14 CD82 CDA CDADC1 CDC14B CDC42EP2 CDC5L CDC7 CDCA2 CDCP1 CDK19 CDK2 CDK5R1 CDK8 CDKL3 CDKN2AIP CDKN2C CDNF CDR2 CDT1 CDYL2 CENPU CEP41 CEP43 CEP78 CES2 CFAP300 CFAP68 CFAP70 CFH CHCHD10 CHD5 CHST1 CHST11 CHST12 CHST15 CHST7 CIART CLSTN3 CMC1 CMKLR1 CMSS1 CNNM3 CNOT10 COA3 COL13A1 COL4A2 COL5A1 COMMD1 COPS6 COPZ2 COQ5 COX19 COXFA4L3 CPLANE2 CPNE3 CPPED1 CPT1C CRADD CREBRF CREBZF CRY2 CRYBG3 CRYL1 CSNK2A1 CSNK2A2 CSPP1 CSRP2 CSTF3 CSTPP1 CTAG1A CTAG2 CTDSPL CTF1 CTH CTHRC1 CTNNBIP1 CTSO CUEDC1 CUEDC2 CUL1 CUZD1 CYB5D2 DAAM2 DBF4 DBR1 DCAF16 DCAF4 DCBLD2 DCDC2C DCK DCLK1 DCLRE1B DCP1B DCTN5 DCUN1D2 DDX60L DEDD2 DEMA1 DENND2C DENND2D DENND5B DET1 DGCR2 DGKA DGLUCY DHCR7 DHDH DHRS11 DHRS3 DHRS9 DHTKD1 DIPK1B DIS3L DISC1 DISP2 DLAT DMAC2L DMBT1 DMKN DNAAF4 DNAH12 DNAI3 DNAI4 DNAJA1 DNAJC12 DNAJC16 DNAJC7 DNHD1 DNM2 DNMT3B DOCK1 DOCK6 DONSON DPCD DPP4 DPP8 DRC11 DRC4 DRC8 DRC9 DSN1 DSTYK DTWD1 DYNC2H1 DYNC2I1 DYNLT2B DZIP1L E2F5 E2F6 EAF1 EARS2 EBF3 EDEM1 EEF1AKMT2 EEF2K EEF2KMT EHBP1 EHMT1 EIF2AK3 EIF2B3 EIF4G3 EIF5 EIPR1 ELAC1 ELL3 ELOVL4 ELP4 EML2 ENHO ENTREP1 EPB41L1 EPM2AIP1 ERAP2 ERCC3 ERI3 ERLIN2 ERVMER34-1 ESPNL ESRP2 ETFB ETFBKMT EVI5L EVL EXOC1 EXOC6 EYA3 EZH1 F11R F12 FABP3 FAF1 FAM114A1 FAM120C FAM149B1 FAM171B FAM220A FAM228B FAM86B2 FAM91A1 FBH1 FBXL20 FBXL7 FBXO17 FBXO2 FBXO3 FBXO36 FBXO42 FCHO1 FCRLB FDFT1 FERMT1 FGF18 FGFR1 FGGY FNDC3A FNIP2 FOXD4 FOXO1 FREM3 FRS2 FXR2 FZD4 FZD6 GABPA GABPB2 GADD45G GAK GALNT6 GALNT7 GARIN4 GATB GBA1 GCFC2 GCHFR GEMIN8 GET4 GJD3 GLA GLCCI1 GLIS1 GLTP GNAI3 GNB1 GNPDA1 GOLGA6L6 GOLT1B GPATCH11 GPATCH3 GPHN GPM6B GRAMD1C GRB10 GRB14 GRIPAP1 GRK5 GRTP1 GSS GSTZ1 GTF2B GTF2H3 GTF2IRD2 GTF2IRD2B H2AC21 H2AC25 H2AC6 H2AC7 H2AC8 H2AX H2AZ1 H2BC10 H2BC11 H2BC12 H2BC14 H2BC15 H2BC21 H2BC3 H2BC4 H2BC5 H2BC8 HBA2 HBEGF HDAC5 HEATR5A HECA HECTD4 HECW2 HERC4 HEXIM1 HIBADH HIF1A HINT2 HLCS HMGB2 HMGCL HMGCR HMGCS1 HMGXB3 HNRNPCL1 HOOK2 HOOK3 HSD17B7 HSF2 HSPA1A HSPA2 HSPB3 HSPB8 HSPG2 HSPH1 HTATIP2 IBA57 ICMT IDI1 IFI27L2 IFITM2 IFITM3 IFNAR1 IFRD1 IFT140 IFT43 IFT74 IFT81 IFT88 IGFBP3 IKZF5 IL15 IL1RAP IL1RN IL23A IL24 IL27RA IMMP2L INA INF2 ING1 ING5 INPP5B INPP5F INSIG1 INTU INVS IQCK IRAK3 ITFG2 ITGA3 ITGA6 ITGB3BP ITGB7 ITPR3 IZUMO4 JHY JMJD6 KANK1 KANSL1 KAT14 KAT6B KATNAL2 KCNIP3 KCNJ8 KCTD7 KDM1A KDSR KHDC1 KHDC4 KIAA1671 KIF20A KIF24 KIF7 KLF11 KLHL11 KLHL21 KLHL27 KLHL29 KLRG1 KRCC1 KRT80 KYAT1 LACTB2 LAMA1 LAMA3 LAMTOR3 LAT2 LETM1 LHPP LIAT1 LIN54 LOXL3 LRIF1 LRRC20 LRRC37A3 LRRC56 LRRC58 LRRC66 LSM14B LSMEM1 LSS LTBP1 LYG1 LYRM9 LYST MAFB MAFG MAGEH1 MAGT1 MAMSTR MAP2 MAP3K20 MAP3K5 MAP4K5 MAP9 MARVELD2 MBTPS2 MC1R MCEE MCM2 MCM4 MCM7 MCM9 MCTP2 ME1 MED10 MED13L MED21 MED26 MED31 MED7 MEF2A MEGF8 MEIG1 METTL25B METTL27 METTL4 METTL6 MGAT3 MGLL MGST3 MIA3 MILR1 MINPP1 MIPEP MLLT11 MLLT3 MMACHC MMP1 MOSPD1 MPC1 MPHOSPH10 MPHOSPH8 MPI MPP2 MR1 MRGPRF MRPL24 MRPS25 MSH3 MSMO1 MSRB2 MST1R MT1E MT1HL1 MT1M MTERF4 MTHFD2 MTLN MTMR10 MVD MVK MVP MXD1 MYBBP1A MYH3 MYLIP MYLK2 MYO1E NAGLU NAGS NAIP NALCN NANOS1 NAV1 NBPF1 NCOR2 NCR3LG1 NDUFAF3 NDUFB6 NDUFS4 NEBL NECAP1 NEK3 NEK9 NET1 NFAT5 NFATC2IP NFIX NGFR NGLY1 NICN1 NIPAL3 NIPSNAP1 NIPSNAP2 NLRX1 NMB NMNAT1 NMRK1 NNAT NOL10 NOL4L NOTCH3 NOVA2 NPEPPS NQO1 NR1H3 NR2C1 NR4A1 NR4A2 NR4A3 NRARP NRCAM NRDC NRK NRP1 NRP2 NSG1 NSMAF NSMCE2 NT5DC1 NT5M NTAQ1 NTNG2 NUBPL NUDT3 NUDT5 NUDT6 NUDT7 NUP107 NUP153 NUP88 NUPR2 NVL NXF1 NXPE3 NYNRIN OAF OAT OCIAD1 ODAD3 ODAD4 OLA1 OMA1 ORAI3 ORC6 OSBPL10 OSCP1 OSER1 OTUD1 P2RX4 P3H4 P4HA1 PAAF1 PACS1 PAFAH1B1 PAFAH2 PAK2 PALLD PALM PANX2 PAPPA PAQR3 PC PCCB PCDH1 PCNX2 PCSK5 PCYOX1L PDE2A PDE6D PDK4 PDRG1 PDSS2 PEG10 PEX10 PGAP4 PGM2L1 PHF3 PI4KB PICK1 PIEZO2 PIGB PIGF PIGH PIGZ PIK3C2B PIK3R2 PIM2 PIP5KL1 PITHD1 PITPNA PITPNM3 PIWIL4 PKD2 PLAT PLCE1 PLD1 PLD6 PLEKHA3 PLEKHA4 PLEKHA5 PLPP1 PNMA8A PNPLA7 PNPLA8 PNPT1 POLH POLR3GL POM121 POP1 PPARA PPARG PPFIBP1 PPIL6 PPL PPM1B PPM1F PPP1R15A PPP2CB PRDM4 PRELID3A PREX1 PRIMPOL PRKAB2 PRKAG1 PRKCA PRKCZ PRKD1 PRKX PRP4K PRPF40A PRPF40B PRPF6 PRRT3 PSCA PSMC3IP PSMD14 PSMD5 PSPC1 PSPN PTAR1 PTGFR PTGR1 PTGR2 PTGS2 PTPN4 PTPRM PTPRQ PTTG2 PUM3 PUS10 PXN PYCARD PYGL PYROXD2 QRICH2 R3HCC1L R3HDM1 R3HDM2 RAB2A RAB36 RAB44 RABGAP1L RAC2 RAD51C RAD51D RAD52 RAI14 RALGAPA1 RALY RANBP17 RAPGEF1 RASD1 RB1 RBBP6 RBBP7 RBKS RBM15 RBM5 RBMX2 RCC1 RECQL RELT REV3L RFK RFWD3 RGS16 RGS19 RHBDF2 RHEB RHEBL1 RIBC1 RIC8B RIMBP3 RIMKLB RIMS1 RINL RIT1 RLIG1 RMC1 RNASEH1 RNF13 RNF141 RNF214 RNF44 RNFT2 RNMT RPAP2 RPGR RPIA RPL7L1 RPP25L RPS6KA2 RPS6KB1 RPTOR RRAGB RRAGC RRAS RRM2B RRP36 RSBN1 RSL24D1 RSPH3 RSPRY1 RSRP1 RTKN2 RTN2 RUFY1 RWDD2B S100A10 S100P S1PR3 SACK1D SACK1E SARM1 SCARB1 SCD5 SCLT1 SCML1 SDE2 SDHAF4 SDSL SEC61A2 SEL1L3 SEMA3B SEMA3D SEMA5A SERTAD2 SF3B1 SFN SFR1 SGCG SGSH SGTB SH2D3A SH3PXD2B SHC4 SIK2 SIRPB1 SIRT1 SIRT3 SLC16A1 SLC17A9 SLC18B1 SLC24A1 SLC25A12 SLC25A23 SLC25A25 SLC25A34 SLC30A6 SLC33A1 SLC35A1 SLC35A3 SLC39A6 SLC3A2 SLC46A1 SLC5A11 SLC5A12 SLC66A2 SLC67A1 SLC71A2 SLC7A11 SLC7A2 SLC7A7 SLC9A8 SLF2 SLFN11 SLU7 SMARCAL1 SMARCC2 SMIM1 SMIM14 SMIM19 SMPDL3A SNAI1 SNAI2 SNAPC1 SNN SNRNP48 SNRPA1 SNX7 SOHLH2 SORBS2 SPA17 SPANXA1 SPANXB1 SPANXC SPANXN5 SPATA7 SPEF1 SPG11 SPIDR SPINDOC SPINK4 SPIRE1 SPNS2 SPPL2A SPSB2 SPTLC3 SPTY2D1 SQLE SRPX SRPX2 SRR SS18L1 SSX2IP ST3GAL1 ST3GAL3 ST3GAL6 ST6GALNAC1 ST6GALNAC2 STAC3 STAT2 STK11 STK17B STX8 SULT1B1 SUMF2 SUMO3 SUSD1 SUSD3 SVIL SYMPK SYNC SYNE4 SYNGR1 SYS1 SYTL3 TAF12 TAF1A TAF1B TAF3 TAF5 TAMM41 TANGO6 TAPBPL TAPT1 TATDN3 TBC1D12 TBC1D31 TBC1D5 TBX3 TCAIM TCAP TCF25 TDRD7 TEAD1 TECPR2 TEKT2 TENT2 TENT4B TFAM TFCP2 TFDP2 TFPI TG TGFBR3 THADA THAP8 THEM4 THNSL2 THSD4 TIAM1 TIGD2 TIPE3 TJP1 TKFC TLE2 TM4SF1 TM7SF3 TM9SF4 TMCO4 TMED6 TMEM116 TMEM117 TMEM121 TMEM131 TMEM134 TMEM144 TMEM161A TMEM175 TMEM187 TMEM254 TMEM260 TMEM38A TMEM38B TMEM39A TMEM44 TMEM63A TMEM80 TMEM97 TMF1 TMOD4 TMPO TMTC2 TMX2 TNFRSF25 TNFSF9 TNIK TNNT1 TNS4 TOGARAM2 TOM1L2 TOP3A TP53BP2 TPPP TPRN TRADD TRIM11 TRIM23 TRIM4 TRIM46 TRIM59 TRIM63 TRIM66 TRIO TRIOBP TRIQK TRMT10B TRMT1L TRMU TRNT1 TRPT1 TSEN2 TSLIG1 TSPAN10 TSPAN13 TTC12 TTC14 TTC21A TTC21B TTC7A TTF1 TTLL1 TXNL4B TXNRD1 TYW3 UBASH3B UBE2B UBE2H UBE3B UBE4B UCN UCP2 UGGT1 ULK1 UNKL UROS USP31 USP34 USP54 UTP23 UTP25 VAMP1 VAMP5 VAMP8 VANGL1 VCAN VGLL4 VIRMA VPS13B VPS26C VPS52 VSTM2L VTI1A VWCE WASHC5 WDHD1 WDR11 WDR20 WDR26 WDR54 WDR73 WIPF2 WNT5B XRCC1 XRCC4 YAP1 YARS1 ZBED1 ZBED2 ZBED6 ZBTB1 ZBTB41 ZC3H6 ZCCHC9 ZCWPW1 ZDHHC12 ZDHHC14 ZDHHC18 ZER1 ZFAND1 ZFAND3 ZFHX2 ZFP2 ZFP69 ZFP90 ZFTA ZG16B ZGLP1 ZKSCAN7 ZMYM1 ZMYM4 ZMYM5 ZNF10 ZNF133 ZNF136 ZNF184 ZNF185 ZNF227 ZNF239 ZNF263 ZNF266 ZNF267 ZNF318 ZNF322 ZNF345 ZNF346 ZNF385D ZNF394 ZNF395 ZNF419 ZNF425 ZNF432 ZNF460 ZNF468 ZNF469 ZNF550 ZNF572 ZNF581 ZNF609 ZNF658 ZNF684 ZNF688 ZNF695 ZNF726 ZNF75D ZNF776 ZNF837 ZNF839 ZNF844 ZNF862 ZNFX1 ZNRF3 ZSCAN31 ZSWIM7

Column: PATH-247-357-s010.xlsx-Regulated_coding_genes_in_IPAH-Table_S1_Differentially_regulated_coding_genes_in_IPAH
Caption: (48) in IPAH compared with control donor samples (Figure 1A and supplementary material, Table **S1**)  Table S1. Differentially regulated coding genes in IPAH  Click here for additional data file
Genes (124): ADAM10 ALDH1A1 ALKBH8 AP3B1 ARRB1 BBOF1 BBOX1 BCAM BLTP3A C1R C6orf136 CCAR2 CCDC43 CCDC71L CCNL2 CD3G CDC27 CDCA7L DDC DDX31 DLG3 DUSP2 DUSP5 EREG EXO5 FABP2 FADD FOXJ1 FREM1 GNG3 GPAT2 GPR32 GPT GRIP2 HNMT HPD IFIT2 IL21R INO80B IPO13 JUNB KRT24 KRT74 LEFTY2 LRRN1 LYRM9 MAP4K2 MBOAT2 MOGAT1 MOSPD3 MPZ MRPL1 MRPL38 NANOGNB NEURL1B NF2 NR4A3 OR2M7 OR4D2 OR51I1 OXSM PAQR4 PBDC1 PBXIP1 PCDHB10 PDE4C PHLDA3 PI4KB PIK3R1 PLA2G2A PLSCR3 POU3F1 PRR14 PSMF1 PTGES2 RAVER2 RFX2 RHOBTB2 RHOT1 RPS6KA1 SCN7A SETD3 SFN SHC4 SIRT5 SLC22A17 SLC37A1 SLC39A7 SLC7A6OS SLCO5A1 SNCAIP SNX11 SOST SPI1 SPON2 SSH3 TAPT1 TBX4 THSD4 TMEM163 TMEM184A TMEM191B TMEM198 TMEM234 TMEM71 TNFRSF25 TP53INP2 TUT1 TXNRD1 U2AF1L4 UBE2F VMO1 WDR81 WRNIP1 WWP2 ZBTB39 ZC3H18 ZFHX4 ZFYVE26 ZNF274 ZNF658 ZNF682 ZSCAN1 ZWINT

Column: PATH-247-357-s010.xlsx-Regulated_coding_genes_in_IPAH-Unnamed_3
Caption: (48) in IPAH compared with control donor samples (Figure 1A and supplementary material, Table **S1**)  Table S1. Differentially regulated coding genes in IPAH  Click here for additional data file
Genes (120): ADAM10 ALDH1A1 ALKBH8 AP3B1 ARRB1 BBOF1 BBOX1 BCAM BLTP3A C1R CCAR2 CCDC43 CCDC71L CCNL2 CD3G CDC27 CDCA7L DDC DDX31 DLG3 DUSP2 DUSP5 EREG EXO5 FABP2 FADD FOXJ1 FREM1 GNG3 GPAT2 GPR32 GPT GRIP2 HNMT HPD IFIT2 IL21R IPO13 JUNB KRT24 KRT74 LEFTY2 LRRN1 LYRM9 MAP4K2 MBOAT2 MOGAT1 MOSPD3 MPZ MRPL1 MRPL38 NANOGNB NEURL1B NF2 NR4A3 OR2M7 OR4D2 OR51I1 OXSM PAQR4 PBDC1 PBXIP1 PCDHB10 PDE4C PHLDA3 PI4KB PIK3R1 PLA2G2A PLSCR3 POU3F1 PRR14 PSMF1 PTGES2 RAVER2 RFX2 RHOBTB2 RHOT1 RPS6KA1 SCN7A SETD3 SFN SHC4 SIRT5 SLC22A17 SLC37A1 SLC7A6OS SLCO5A1 SNCAIP SNX11 SOST SPI1 SPON2 SSH3 TAPT1 TBX4 THSD4 TMEM163 TMEM184A TMEM191B TMEM198 TMEM234 TMEM71 TNFRSF25 TP53INP2 TUT1 TXNRD1 U2AF1L4 VMO1 WDR81 WRNIP1 WWP2 ZBTB39 ZC3H18 ZFHX4 ZFYVE26 ZNF274 ZNF658 ZNF682 ZSCAN1 ZWINT
